Paper: PMC3203088
Gene lists read by software from the paper's tables and supplementary files (Rummagene). Names were converted to human gene symbols, whatever the organism studied; row order is not kept.

Column: 1476-4598-10-126.nxml--PC-3_D8_vs_PC-3_Ag_Gene_Name
Caption: in the PC3-D12 subline compared to the PC-3 Ag cells is demonstrated in Table **4**  Genes decreased in the PC-3 D12 Docetaxel Resistant Cell lineXIAPCHEK2JUNBCL2L2TRAF2DDIT3BCL2L11CDKN1AETS2IL8FASATRBOKNGFRABCB1FASLGBIKXAF1VEGFATRAF1BIRC3TNFRSF11BTNFRSF10DEGR1TP73BIRC8TNFSF10IL6
Genes (14): APAF1 BCL2A1 FASLG CXCL8 BIK NAIP CLU BNIP3L TNFRSF10C BNIP3 HSP90AA1 TP73 FOXO1 NBN

Column: 1476-4598-10-126.nxml--PC-3_D8_vs_PC-3_AgGene_Name
Genes (17): MAPK10 BIRC3 IGF1R BMF DDIT3 MCL1 PTEN BAG1 IL6 ATR JUN BNIP2 ID1 TNFRSF10D TRAF1 NGFR TNFSF10

Column: 1476-4598-10-126.nxml--PC-3_D12_vs_PC-3_Ag_Gene_Name
Genes (27): NGFR BIK BIRC3 TNFSF10 JUN TNFRSF11B XAF1 XIAP CDKN1A FAS BOK FASLG TRAF1 VEGFA EGR1 TNFRSF10D ETS2 BCL2L11 CXCL8 CHEK2 DDIT3 IL6 TP73 BCL2L2 TRAF2 ABCB1 ATR
